Paper: PMC8110866
Source: Rummagene, which extracts columns of genes from supplementary tables. Genes are given as human symbols even where the study used another organism, and not in the table's order.

Column: main.nxml--Genes
Caption: 0.813; P < 0.001 in the fold change between qPCR and the RNA-seq data (**Table 8**)  Comparison of the gene expression data between RNA-seq and qPCR1qPCRACOD1ASBTBCL2A1CHPT1DUSP4GZMAIL21RLAT1ZAP70ACOX2ALAS1ALDH1A1CD36GCGFABP1FABP2ME1MYOM2PEX13PRKG2
Genes (22): ACOD1, ACOX2, ALAS1, ALDH1A1, BCL2A1, CD36, CHPT1, DUSP4, FABP1, FABP2, GCG, GZMA, IL21R, ME1, MSRB1, MYOM2, PEX13, PRKG2, SDHA, SLC10A2, TBP, ZAP70

Column: main.nxml--Gene_symbol
Genes (35): AADAC, ABCB11, ACMSD, ACSL1, AGMO, ALDH1A1, ANO5, BBOX1, CD36, CDA, CYP4V2, DDO, DHRS7, DNM1, ENPP7, FABP1, FABP2, FAXDC2, FETUB, FTCD, GPX4, GSTT1, HESX1, HSD17B4, KL, ME1, MLKL, MYOM2, PCK1, PDE6C, PDK4, PDXDC1, PRKG2, SACK1B, SUSD2

Column: main.nxml--Gene
Genes (19): ACOD1, ACOX2, ALAS1, ALDH1A1, BCL2A1, CD36, CHPT1, DUSP4, FABP1, FABP2, GCG, GZMA, IL21R, ME1, MYOM2, PEX13, PRKG2, SLC10A2, ZAP70
